Gene lists read by software from the paper's tables and supplementary files (Rummagene). Names were converted to human gene symbols, whatever the organism studied; row order is not kept.

Genes (6): C2, C3, C5, C6, C9, PLEKHM1
Column: 41598_2025_Article_99793.nxml-Table_6-Group_D

Paper: PMC12037994
